Paper: PMC7595134
Gene lists read by software from the paper's tables and supplementary files (Rummagene). Names were converted to human gene symbols, whatever the organism studied; row order is not kept.

Column: NIHMS1544918-supplement-1.xlsx-T1_LD-related_genes-Unnamed_0
Caption: perilipin 3 (PLIN3) and the ATP citrate synthase ACLY, which is involved in lipogenesis (**Supplementary Table 1**)  Supplementary Table 1 List of genes previously related to lipid droplet biology. RNA-Seq and CRISPR-Cas9 genetic screen results for lipid droplet-related genes. Genes that were significantly regulated in the RNA-Seq analysis (R DeSeq2 Package, pairwise comparisons, Benjamini-Hochberg FDR) in normal aging (Fig. 2), in LPS-treated young mice (Fig. 3), in GRN−/− mice (Fig. 7), or in the CRISPR screen are highlighted in red. Sample size: Aging: n = 3 samples per group. Each sample is a pool of microglia from the hippocampi of 3 mice. GRN−/− mice: n = 3 samples per group. Each sample is a pool of microglia from the hippocampi of 2 mice. LPS: n = 4 samples per group. Each sample is a pool of microglia from the hippocampi of 2 mice.Supplementary Table 2 RNA-Sequencing data and CRISPR-Cas9 genetic screen results., IPA pathway analysis, and gene lists from published microglia data sets. RNA-Seq data and pathway analysis of LD-hi versus LD-lo microglia in normal aging, in LPS-treated young mice, and in GRN−/− mice (R DeSeq2 Package, pairwise comparisons, Benjamini-Hochberg FDR). Sample size: Aging: n = 3 samples per group. Each sample is a pool of microglia from the hippocampi of 3 mice. GRN−/− mice: n = 3 samples per group. Each sample is a pool of microglia from the hippocampi of 2 mice. LPS: n = 4 samples per group. Each sample is a pool of microglia from the hippocampi of 2 mice. IPA (sheets 2,3,4,5) and EnrichR (sheets 7,10,11) pathway analysis (Fisher’s exact test, Benjamini-Hochberg FDR).sheet 8: CRISPR-Cas9 genetic screen results for lipid droplet-related genes. Two-sided Student’s t-test. Positive casTLE effect size represents genes targeted by sgRNAs that were enriched in lipid droplet- negative cells; negative effect size represents genes targeted by sgRNAs that were under-represented in lipid droplet- negative cells. Screens were performed as technical duplicates
Genes (58): ABHD5, ACAT1, ACLY, ACSL3, ADRB1, ADRB2, ANXA1, APOE, ARF1, ARHGAP10, ARHGAP26, ARHGAP42, ATG3, CH25H, CIDEC, CPT2, DDX5, DGAT1, DGAT2, DIAPH1, FASN, FLVCR2, LAMP1, LAMP2, LDLR, LIPA, MARS2, MFN2, NDUFAF6, NDUFS4, NPC1, NPC2, OGA, OSBP, OSBPL5, PLIN1, PLIN2, PLIN3, PLIN4, PLIN5, PNPLA2, PPARGC1A, RAB18, RAB24, RAB35, RAB6A, SACM1L, SC5D, SCAP, SLC25A5, SLC38A9, SNAP23, SNAP29, SREBF2, STARD3, TFEB, TREM2, VPS35

Column: NIHMS1544918-supplement-1.xlsx-T2_3-_IPA_upstream_regulators-Upstream_Regulator
Genes (679): AATF, ABCB6, ABCC2, ABL2, ACER3, ACKR3, ACOT8, ACOX1, ACVR2B, ADAM10, ADAMTS12, ADD2, ADGRL2, ADH5, ADIPOQ, ADORA2A, ADRA1B, ADRB3, AGER, AGT, AIRE, AKT1, ALS2, AMH, ANKRD13C, ANLN, ANXA5, AP2A2, AP3B1, APOE, APP, AQP1, ARHGAP25, ARHGEF25, ARMC10, ARNT2, ARRB1, ARRDC3, ASS1, ATF4, B2M, BAG1, BAG3, BANF1, BATF2, BAX, BCAP31, BCAR1, BCL3, BCOR, BDNF, BGN, BID, BIRC5, BLM, BMI1, BMP6, BNIP3L, BOP1, BORCS8-MEF2B, BPIFA1, BRD2, BTG1, BTG2, BUB3, C5, CABLES1, CALCA, CALCR, CALR, CCL2, CCL3, CCL4, CCL5, CCN2, CCN5, CCNI, CCR1, CCR2, CCT5, CD24, CD247, CD28, CD40, CD40LG, CD44, CD69, CD72, CDC42BPB, CDCA2, CDH1, CDH11, CDK1, CDK5, CDK9, CDT1, CDX2, CEBPA, CEBPB, CEBPE, CELA2A, CFL1, CGA, CGGBP1, CHD4, CHRNA3, CHTOP, CHUK, CIITA, CINP, CIP2A, CLOCK, CLTC, COL1A1, COL4A3, COMMD1, CP, CRADD, CREB1, CREM, CRP, CRTAP, CSF2, CSF2RA, CSF3, CSF3R, CST5, CTBP1, CTCF, CTH, CTNNB1, CTNNBIP1, CTR9, CTSB, CTSK, CUL4A, CUX1, CXCL12, CXCL8, CXCR4, CXXC1, CXXC4, CYBA, CYP19A1, DACH1, DCN, DDR1, DDX17, DDX24, DDX5, DGKH, DHX8, DIABLO, DICER1, DLX3, DNAJB4, DNASE1L3, DNM2, DOCK1, DPP4, DRD2, DSP, DUOX2, DUSP1, DUSP5, DYSF, E2F1, EBF4, EDN1, EEF2K, EGF, EGFR, EGR1, EGR2, EHMT2, EID2, EIF2AK3, EIF2S1, EIF4E, EIF4G2, ELAC2, ELAVL1, ELF4, ELK1, ELL, ELOA, EPAS1, EPM2A, EPO, ERBB2, ERBB4, ERG, ESR1, ESR2, ESRRB, EXOC3L1, EZH2, F2, FAM3B, FANCD2, FANK1, FAS, FBXL12, FBXO44, FDPS, FGF10, FGF19, FGF2, FGF4, FGF7, FGFR1, FGFR4, FHIT, FKBPL, FLT1, FN1, FOLR1, FOS, FOSL1, FOXC2, FOXD2, FOXO1, FOXO3, FOXO4, FRAT1, FRMD6, FXN, FXYD1, FXYD5, GADD45A, GAL, GALR2, GAST, GATA2, GATA3, GCLC, GGN, GGT7, GHR, GLB1, GLI1, GLI2, GLUD1, GNL3L, GNLY, GOPC, GPD1, GPER1, GRPR, GSK3B, GTF2I, GZMB, H2AZ1, HACE1, HAS3, HBP1, HES6, HEXIM1, HGF, HIC1, HIF1A, HLA-A, HMGN1, HNF4A, HOXA10, HOXA11, HOXA3, HOXA5, HOXA9, HPGD, HRAS, HRG, HSP90B1, HSPB3, HSPB6, HSPB8, HTT, ID1, IFI30, IFNB1, IFNG, IGBP1, IGF1, IGF2, IGK, IKBKB, IKBKG, IKZF1, IL10, IL10RA, IL12B, IL13, IL15, IL17A, IL17B, IL17C, IL17RA, IL18, IL1A, IL1B, IL1RN, IL2, IL27, IL2RB, IL3, IL4, IL5, IL6, IL7, ING1, ING3, ING5, INHBA, INS, INSIG1, INSR, IRAK4, IRF2, IRF4, IRF6, IRF8, ITGA3, ITGA5, ITGB1, ITGB3, ITGB8, JADE1, JAK2, JDP2, JUN, KDM4D, KDR, KHDRBS2, KL, KLF16, KLF2, KLF3, KLF4, KLF6, KLF7, KLHL2, KLHL40, KLK5, KRAS, LAMA5, LCOR, LCTL, LDLR, LEP, LEPR, LETMD1, LGALS3, LGALS8, LIF, LIPG, LMNA, LRAT, LRRC8C, LTF, LUM, MAGEA4, MAGED1, MAP2K1, MAP2K4, MAP2K7, MAP3K5, MAP3K8, MAPK15, MAPK8IP3, MAPK9, MAPT, MCRS1, MDK, MED30, MEIS1, MEOX2, MET, MMP1, MMP12, MMUT, MRTFA, MRTFB, MSTN, MTA2, MTM1, MTOR, MTPN, MUCL1, MYC, MYCN, MYD88, N4BP1, N4BP2L2, NAGLU, NASP, NBN, NCOR2, NEDD9, NFE2L2, NFIC, NFKB1, NFKB2, NFKBIA, NFYA, NGF, NHLRC1, NKX3-1, NMB, NME1, NOC2L, NOP58, NOS1AP, NOS2, NOX4, NPC1, NPFF, NPLOC4, NQO1, NR1D1, NR1H2, NR1H4, NR1I2, NR2E1, NR2F6, NR3C1, NRG1, NRG2, NSA2, NSD2, NUAK1, OGA, OLA1, OLR1, OSM, OTX2, PAK4, PARP9, PBX1, PBX3, PCBP4, PCLAF, PDE5A, PDPK1, PEBP1, PEX2, PF4, PGRMC1, PIK3R5, PIK3R6, PIKFYVE, PKD1, PKIA, PLA2G2E, PLA2R1, PLAC8, PLAGL2, PLAU, PLAUR, PLEKHM1, PLG, PLK3, PMEPA1, PML, PNN, POLDIP3, POR, POU2F2, PPARA, PPARG, PPP1R9B, PPP3CA, PPP3CB, PRDM1, PREX1, PRKAG3, PRKAR2A, PRKCA, PRKCB, PRKCD, PRL, PRR7, PRTN3, PSEN1, PSEN2, PTEN, PTGER4, PTGES, PTGS2, PTH, PTPMT1, PTPN11, PYHIN1, RAB1A, RAC2, RACGAP1, RAF1, RANBP10, RASSF5, RASSF6, RELA, REN, RET, RETN, RETNLB, RFFL, RGL1, RHOA, RHOJ, RILP, RING1, RIPK1, RND3, RNF126, RNF144B, RNF31, RNF7, ROR2, RPRD1A, RPS14, RPS19, RRAD, RRM2B, RTN4, RUNX1, S100A1, S100A11, S100A2, S100A4, S100B, S1PR2, SAFB, SALL2, SAT1, SATB1, SCGB1A1, SCGB3A2, SDC2, SEL1L, SELP, SELPLG, SEMA4D, SEMA5A, SEMA7A, SERPINB5, SERPINB7, SH2D5, SIM1, SIM2, SIRT1, SKIL, SLC12A5, SLC25A13, SLU7, SMAD2, SMAD3, SMAD4, SMAD7, SMARCA4, SMARCB1, SMC3, SNAI1, SNAI2, SNAPC5, SNCA, SOCS1, SOD2, SOX4, SP1, SP3, SPAG9, SPI1, SPP1, SRC, SRCAP, SREBF1, SRF, SSRP1, STAT1, STAT3, STAT6, STRAP, SUPT16H, SYF2, SYNM, TAB1, TAF6, TCF3, TCF7L2, TCL1A, TCP1, TEK, TERT, TET2, TF, TFEB, TFEC, TFRC, TGFA, TGFB1, TGM2, TIAM1, TICAM1, TICAM2, TIMP2, TIMP4, TJP1, TLR2, TNF, TNFRSF12A, TNFRSF1A, TNFRSF1B, TNFSF11, TNFSF12, TNFSF13B, TNIP1, TOP2A, TOP3A, TOPORS, TP53, TP73, TPPP3, TRAF3IP2, TRAF7, TRIB3, TRIM24, TSC1, TSC2, TSC22D3, TSPYL2, TTC5, TWIST1, TXN2, TXNDC5, U2AF2, UBE2E1, UCHL1, UCP1, UFD1, UIMC1, USF1, USP22, USP42, VANGL1, VAV2, VCAN, VDR, VEGFA, VHL, VIM, VIP, VPS26B, WDR13, WDR82, WNT1, WNT16, WT1, XDH, YAP1, YBX3, YEATS4, YY1, ZAP70, ZBTB17, ZBTB33, ZBTB49, ZBTB5, ZBTB7C, ZBTB8A, ZDHHC7, ZDHHC8, ZFP36, ZFYVE16, ZMPSTE24, ZNF106, ZNF184, ZNF202, ZNF346, ZNF451, ZXDC

Column: NIHMS1544918-supplement-1.xlsx-T2_12-_genes_published_datasets-Aging_UP
Genes (42): ANXA2, APOE, AXL, CAMP, CCL3, CD274, CD36, CD44, CD74, CLEC7A, CST7, CTSE, CXCL13, CXCL16, CXCR4, CYBB, CYFIP2, DUSP1, EGR2, FGL2, FXYD5, IFITM2, IFITM3, IGF2R, IL1R1, IQGAP1, LCN2, LGALS3, LGALS3BP, LILRB4, LTF, LY9, MMP12, RAI14, RSAD2, S100A8, S100A9, SPP1, ST8SIA6, TTR, UBE2E2, USP18

Column: NIHMS1544918-supplement-1.xlsx-T2_12-_genes_published_datasets-Aging_DOWN
Genes (45): ABHD6, ACADS, ANKS6, BBS9, CCDC12, CCDC90B, CD276, CDKN2AIP, CLPTM1, CMTM7, DLGAP4, DNAJB1, FBXO30, GADD45G, GALNT10, H2BC14, IL7R, KCNRG, MOCS2, MSRB2, NCK1, NRARP, NRIP1, NUP88, PECAM1, PNMA2, PPM1L, RGL1, SLC15A2, SLC24A3, SLC35A2, SNTA1, STARD8, STAU2, SUGT1, SYT12, THTPA, TMC7, TNFRSF17, TSPAN33, TUBB2A, USP38, VEZF1, VPS26B, WAS

Column: NIHMS1544918-supplement-1.xlsx-T2_12-_genes_published_datasets-ALS_DOWN
Genes (66): AMOTL2, ARR3, B9D1, BCAM, BOK, BSX, CFAP53, CIDEA, CLPS, CRB3, CST11, CTRB1, CYP17A1, DIO3, DLK2, ETNK2, F11, FABP1, FGB, FLT3, GIP, GPR139, GPRC6A, HSD17B3, ITIH3, KCNE5, KCNK12, KCNQ1, KIF12, LIMS2, LMAN1L, LRRC34, MOGAT2, MSH5, MYO1A, MYOG, NMU, NOS3, NPY5R, NRARP, PCBD1, PCP4, PLA2G3, PLA2G5, PLAC8, PTGER3, QPRT, RDH8, RLN3, ROBO4, S100A14, SAA1, SAA2, SCEL, SCRG1, SEMA3B, SERPINA11, SLC34A3, SMCP, SNAI3, STEAP4, TCN1, TH, TNP1, UPK1B, ZIC5

Column: NIHMS1544918-supplement-1.xlsx-T2_12-_genes_published_datasets-AD_DOWN
Genes (49): ACTB, ADGRG1, ALOX5AP, CAMK2N1, CAMP, CCL24, CCL7, CHST8, CRYBB1, CSF1R, CTNND2, CX3CR1, DOK3, DUOXA1, GDF15, GLUL, GP9, GRAP, IRF4, KLF2, LRBA, LST1, LTF, MRC1, MYC, PDLIM4, PELO, PRKCA, RPS6KA1, S100A8, S100A9, SELPLG, SEMA4B, SERINC3, SERPINF1, SLC26A11, SLC2A5, SLC40A1, SLCO4A1, SNPH, SPARC, STAB1, TGM2, TMEM119, TMEM44, TSPAN18, TXNIP, UPK1B, ZFP36L2
